Paper: PMC12238680 (part 2 of 5)
Gene lists read by software from the paper's tables and supplementary files (Rummagene). Names were converted to human gene symbols, whatever the organism studied; row order is not kept.

Column: CTM2-15-e70388-s001.xlsx-Supp_Table_9-Supplementary_Table_10_The_DEGs_of_METTL3_knockdown_by_RNA-seq_Related_to_Figure_S6J
Genes (2130): AADAC, ABAT, ABCA12, ABCA5, ABCC1, ABCC2, ABCC9, ABCD1, ABCE1, ABCF2, ABCG1, ABCG4, ABHD13, ABHD15, ABI1, ABLIM1, ABRACL, ABTB1, ACBD5, ACBD7, ACKR3, ACLY, ACOX3, ACP3, ACP5, ACSBG1, ACSL1, ACSS2, ACTG2, ACTN2, ACTN4, ACTR8, ACVR2B, ACVRL1, ADAM10, ADAM12, ADAM28, ADAMTS1, ADAMTS10, ADAMTSL4, ADAP1, ADAR, ADCY6, ADGRA3, ADGRB2, ADGRF4, ADGRL2, ADGRV1, ADIRF, ADM2, ADPRH, ADRA2C, ADTRP, AEBP1, AFF4, AGFG1, AGO4, AGPAT1, AHR, AIM2, AK2, AKAP12, AKAP3, AKAP5, AKAP7, AKNAD1, AKR1C1, AKR1C3, ALDH1A2, ALDH3A1, ALG10, ALG10B, ALKBH2, ALOX12B, ALOX5, ALPI, ALPP, ALX3, ALX4, AMN1, AMPD3, AMTN, ANGPTL2, ANKEF1, ANKRD16, ANKRD2, ANKRD24, ANKRD44, ANKRD63, ANO2, ANO9, ANTXR1, ANXA10, ANXA5, AOC2, AOC3, AP1AR, AP1S2, AP1S3, AP3B2, AP3M1, AP4E1, APAF1, APBB1, APLP1, APOE, APOL1, APOL2, APOL3, APOL6, APOLD1, AQP1, ARB2A, AREG, ARF4, ARG2, ARHGAP11A, ARHGAP19, ARHGAP20, ARHGAP25, ARHGAP30, ARHGEF26, ARHGEF40, ARL10, ARL14, ARL17B, ARL2, ARL4D, ARL8B, ARMC1, ARMC2, ARR3, ARRB2, ARRDC4, ARSA, ARSB, ARSG, ARSI, ASB5, ASF1A, ASIP, ASL, ASPM, ASTN1, ATF3, ATG4C, ATG9B, ATMIN, ATOH8, ATOSA, ATP11C, ATP2A3, ATP5MF-PTCD1, ATP5MG, ATP5MJ, ATP5MK, ATP6V0D1, ATP6V1E1, ATP6V1H, ATP7B, ATP8B2, ATP8B4, AURKA, AURKB, AURKC, AVPR2, B3GALT5, B4GALNT1, B4GALNT4, B4GALT1, B4GALT3, B4GALT5, BARX2, BATF3, BBIP1, BBOX1, BBS12, BBS5, BBX, BCL2L11, BCL2L2-PABPN1, BCL9, BCORL1, BDH2, BDKRB1, BDKRB2, BDNF, BHLHE40, BIRC5, BMI1, BMP2, BMP5, BMP6, BMPR1B, BNC2, BOD1, BOLA2B, BORA, BRPF3, BSN, BTBD19, BTBD3, BTF3L4, BUB1, BUB1B, BYSL, BZW2, C10orf95, C11orf71, C15orf61, C17orf58, C18orf54, C1GALT1C1, C1QBP, C1QL1, C1QL4, C1QTNF1, C1QTNF12, C1QTNF9B, C1orf116, C1orf162, C1orf50, C2CD2, C2CD3, C2CD4C, C2orf92, C4orf46, C5AR2, C6orf62, C9orf43, CA11, CABLES2, CACNA1G, CACNA1H, CACNB2, CACYBP, CALB2, CALCOCO1, CALHM3, CALHM5, CALML6, CALU, CAMK2A, CAMK2N2, CAPG, CAPN12, CAPN13, CAPN5, CAPN8, CAPS2, CAPZA1, CARD14, CARD6, CARMIL3, CASD1, CASP1, CASP10, CASP9, CASZ1, CATSPERD, CATSPERG, CBLN2, CBR4, CBS, CBX1, CBX7, CCDC121, CCDC136, CCDC138, CCDC148, CCDC175, CCDC178, CCDC187, CCDC190, CCDC200, CCDC34, CCDC40, CCDC62, CCDC69, CCDC81, CCDC86, CCHCR1, CCIN, CCL28, CCL5, CCM2, CCNA2, CCNB1, CCNB2, CCNC, CCNDBP1, CCNE2, CCNG1, CCR10, CCR7, CCRL2, CCSER1, CCT6B, CD177, CD180, CD226, CD2AP, CD300H, CD320, CD53, CD80, CD93, CDC14A, CDC20, CDC25A, CDC25C, CDC26, CDC42, CDC42BPG, CDCA2, CDCA3, CDCA4, CDCA5, CDCA8, CDH15, CDH19, CDH5, CDIPT, CDK1, CDK6, CDKL4, CDKN1B, CDKN3, CDSN, CENPA, CENPE, CENPF, CENPN, CENPV, CENPW, CEP19, CEP55, CEP70, CERS2, CERT1, CES2, CES4A, CETN3, CFAP184, CFAP58, CFAP69, CFAP70, CFAP97D1, CFB, CHD1, CHML, CHMP6, CHRD, CHRNA3, CHRNA9, CHST11, CHST13, CIB2, CILK1, CIMAP1B, CIMAP1D, CIROP, CISD1, CIT, CITED2, CKAP2, CKAP2L, CKAP4, CKS1B, CKS2, CLCA2, CLDN11, CLDN12, CLDN3, CLDN7, CLIC2, CLIC3, CLIC5, CLYBL, CMSS1, CNGB1, CNN2, CNNM1, CNST, CNTNAP1, CNTRL, COA6, COA7, COL12A1, COL13A1, COL15A1, COL17A1, COL1A1, COL25A1, COL4A3, COL5A3, COL6A2, COL8A1, COL9A3, COP1, COPZ2, COQ3, CORO1A, COX18, COX7C, CPA4, CPAP, CPE, CPLX1, CPM, CPT1C, CR2, CRADD, CREB3L1, CREBL2, CREG1, CRIM1, CRLF1, CRLS1, CRPPA, CRYAB, CSAG1, CSAG3, CSDC2, CSGALNACT1, CSNK1A1, CSNK2A2, CSPG5, CTC1, CTCF, CTH, CTNNBIP1, CTSC, CTSE, CTSF, CTSK, CTSO, CTTNBP2NL, CXADR, CXCL10, CXCL11, CXCL3, CXCR2, CXCR3, CXXC5, CYB5D2, CYBRD1, CYCS, CYP19A1, CYP1B1, CYP27B1, CYP4F11, CYP4F2, CYP4F3, CYP51A1, CYSRT1, CYTH4, DACT1, DACT3, DAPK2, DAZAP1, DCAF7, DCDC2B, DCK, DCLK1, DCLRE1A, DCLRE1B, DCPH1, DCPS, DCT, DCTPP1, DDAH1, DDIAS, DDIT3, DDX60, DEF6, DENND2C, DEPDC1, DES, DGAT2, DGKA, DGKG, DGUOK, DHFR, DHRS2, DHRS3, DHX58, DIO2, DIRAS1, DISP2, DIXDC1, DKC1, DKK3, DLG5, DLGAP5, DLX3, DMAC1, DMBT1, DMBX1, DMD, DNAAF10, DNAAF19, DNAH6, DNASE1L3, DNM3, DOCK11, DORIP1, DPH3, DPH5, DPYSL2, DRAM1, DRC11, DRC9, DRGX, DTWD1, DTWD2, DUOX2, DUOXA2, DUS1L, DUS3L, DUS4L, DUSP11, DUSP19, DUSP2, DUSP4, DYNLL2, DYNLT4, DYRK1B, DYRK4, EBF4, EBI3, EBPL, ECI2, ECT2, EDN2, EDNRB, EEF1AKMT1, EEF1AKMT4, EEF1B2, EFCAB10, EFCAB11, EFCAB12, EFEMP1, EFEMP2, EFHB, EFTUD2, EGF, EGR3, EID3, EIF1AX, EIF2B1, EIF4G2, EIF5A, ELAVL1, ELF3, ELF4, ELK1, ELL2, ELMO2, ELN, EMC10, ENAH, EOMES, EPB41L5, EPHA6, EPHB6, EPM2A, EPN3, EPPK1, ERCC5, EREG, ERFL, ERGIC2, ERI1, ERLIN2, ERMARD, ERMP1, ERN2, ESM1, ESPN, ESR2, ETV1, EVI2B, EXO1, EXOC3L2, EXOC5, EXPH5, EXTL1, EXTL2, F10, F11R, F2RL2, FABP3, FADS3, FAHD2B, FAM111B, FAM124A, FAM131B, FAM13C, FAM151B, FAM171A2, FAM174A, FAM20A, FAM216A, FAM228B, FAM3C, FAM43A, FAM50B, FAM76A, FAM9B, FANCB, FANCD2, FANCD2OS, FBL, FBN1, FBN3, FBP1, FBXL16, FBXO10, FBXO4, FBXO7, FBXO8, FCAR, FCGR1A, FEM1C, FERMT1, FEZ2, FGF18, FGFR1, FGFR1OP2, FGFR4, FIBIN, FIGN, FKBP7, FKTN, FLACC1, FLOT1, FMO2, FOLR3, FOXA1, FOXD2, FOXD3, FOXF1, FOXH1, FOXN1, FOXN2, FOXO4, FOXO6, FOXP1, FOXS1, FRA10AC1, FRAS1, FRAT2, FRK, FRMD3, FRMD4B, FRMPD4, FRZB, FSAF1, FSCN2, FSD1L, FST, FSTL4, FUBP1, FUOM, FUT1, FXN, FXYD3, FZD10, FZD9, G2E3, GABARAP, GABBR1, GABBR2, GABPB2, GABRQ, GAL3ST1, GALNT1, GALNT5, GAMT, GANAB, GAP43, GAR1, GARIN1A, GARIN1B, GARIN5A, GAS1, GAS2L3, GASK1B, GATC, GBE1, GBP2, GBP4, GBP5, GCAT, GCNT2, GCNT3, GDF11, GDF15, GDPD3, GEMIN2, GEMIN6, GET4, GFPT1, GFRA1, GIPR, GJA5, GKN1, GLG1, GLI1, GLI4, GLP2R, GLRB, GLYATL1, GMIP, GMNN, GNB3, GNG11, GNG12, GNG13, GNGT2, GNS, GOLGA6L10, GOLGA7B, GOLT1B, GOPC, GOT2, GPAT3, GPC1, GPIHBP1, GPN1, GPR137C, GPR157, GPR162, GPR17, GPR173, GPR3, GPR37, GPR50, GPR63, GPR75, GPR78, GPRIN1, GPRIN2, GPSM2, GPX3, GPX8, GRAMD2A, GRB10, GREB1, GREM2, GRIN2A, GRIP2, GRK3, GRM2, GRTP1, GSN, GSR, GSTM1, GSTM3, GSTM4, GSTT2, GSTT2B, GTF2H2C, GTF3C2, GTPBP10, GTSE1, GUCA1B, GUF1, GXYLT1, H1-2, H2AC11, H2AC13, H2AC14, H2AC16, H2AC25, H2AC8, H2BC12, H2BC13, H2BC15, H2BC17, H2BC9, H3C1, H3C10, H3C12, H3C2, H3C3, H3C8, H4C12, H4C2, H4C3, H4C9, HAP1, HAUS8, HAVCR2, HCAR3, HCFC2, HCN4, HDGFL2, HDIP1, HEATR6, HECA, HECW1, HEG1, HEPHL1, HERC5, HERC6, HES2, HES7, HHAT, HIC1, HIC2, HIP1, HIP1R, HIPK3, HJURP, HK1, HLA-F, HMCN2, HMGB2, HMGCR, HMGN1, HMMR, HNRNPA0, HNRNPA2B1, HNRNPD, HNRNPR, HNRNPUL1, HOXA1, HOXA7, HOXB2, HOXB3, HOXC6, HPDL, HRAS, HSD11B2, HSD17B14, HSF2BP, HSPB3, HSPD1, HTR3C, HTR3E, HYAL2, ICA1L, ICAM1, IDH2, IDI2, IDUA, IFI27, IFI44, IFI44L, IFI6, IFIH1, IFIT1, IFIT3, IFNB1, IFNL1, IFRD2, IGF2BP2, IGF2BP3, IGFBP3, IGFBP5, IGFBP6, IGFL1, IGSF9B, IKZF5, IL12A, IL18, IL1R1, IL1RAPL1, IL1RN, IL23A, IL2RG, IL33, IL33R, IL36RN, IL4I1, IL4R, IL6ST, IL7R, ILF2, ILF3, IMPACT, IMPG2, INCENP, ING3, ING5, INKA1, INKA2, INPP5D, INPP5J, INSRR, INSYN1, IRAG1, IREB2, IRF1, IRF5, ISCA1, ISCA2, ISG15, ISG20, ISL1, ISM1, ISOC1, ISOC2, ITGA3, ITGA7, ITGAX, ITGBL1, ITK, ITPKB, ITPR1, IVL, JAG2, JPT1, JPT2, JUN, JUND, KALRN, KANK2, KANK3, KCMF1, KCNA7, KCNC3, KCNE4, KCNG3, KCNH5, KCNJ12, KCNK3, KCNK5, KCNU1, KCTD12, KEL, KIAA0513, KIAA1143, KIAA1549, KIF11, KIF12, KIF14, KIF15, KIF18A, KIF18B, KIF20A, KIF20B, KIF2C, KIF4A, KIFAP3, KIFC2, KIRREL1, KIRREL3, KLF13, KLF15, KLF5, KLF9, KLHDC7B, KLHL26, KLHL30, KLHL31, KNDC1, KNL1, KNSTRN, KPLCE, KPNA2, KPNA6, KRT10, KRT12, KRT16, KRT17, KRT18, KRT20, KRT23, KRT34, KRT39, KRT80, KRT81, KRTAP2-3, L3HYPDH, LAMA2, LAMA4, LAMB2, LANCL1, LAPTM5, LARGE2, LAX1, LBHD1, LBR, LBX2, LCE1E, LCE1F, LCN2, LDAF1, LDHA, LDLRAD3, LEPR, LGALS7, LGALS7B, LHFPL4, LHX9, LILRA6, LILRB4, LIMA1, LIMK1, LIMK2, LIMS1, LIMS2, LIN9, LINC02798, LINGO2, LIPH, LIPT2, LLGL1, LLPH, LMAN1, LMAN2L, LMF2, LMNB2, LMNTD1, LNP1, LNPEP, LOC102724200, LOC112694756, LOC122455342, LOC124900467, LOC124904411, LOC128125822, LOC400499, LONRF2, LPGAT1, LPL, LRATD2, LRGUK, LRIG3, LRP3, LRP6, LRRC15, LRRC27, LRRC58, LRRC66, LRRC75B, LRRK2, LRTM2, LSM3, LSMEM2, LSS, LTBP4, LY6K, LYAR, LYPD6, LYPLA1, LYRM7, LYSMD2, LYSMD3, MAB21L3, MAD2L1, MAFA, MAGEH1, MALSU1, MAMDC2, MAML1, MAML2, MAN1C1, MAP1A, MAP1LC3A, MAP1S, MAP2, MAP3K15, MAP3K6, MAP7D2, MAPK11, MAPK12, MAPK15, MAPK3, MAPK4, MAPK7, MAPK8IP1, MAPK8IP2, MAPKBP1, MARCHF4, MARCHF8, MARCOL, MARVELD3, MAST1, MAST2, MAST3, MAX, MAZ, MBNL1, MCC, MCEMP1, MCM6, MCOLN2, MCTP1, MCTP2, MDC1, MED21, MED30, MEGF11, MEOX1, MERTK, MET, METAP2, METTL15, METTL21A, METTL3, METTL4, MEX3A, MFAP3L, MFAP5, MFGE8, MGAT4A, MGRN1, MIA3, MIB2, MICALL1, MICOS10, MIDN, MIER1, MIF, MINAR1, MIS18A, MISFA, MITF, MKI67, MKRN3, MLANA, MLLT1, MLLT3, MLXIPL, MMAA, MMP11, MMP19, MMP3, MMP7, MN1, MOB4, MORC4, MOV10L1, MPLKIP, MPP2, MPP4, MPP7, MPV17L2, MPZL2, MRO, MRPL14, MRPL3, MRPL30, MRPL36, MRPL4, MRPS15, MRPS17, MRPS2, MRTO4, MSN, MSS51, MSX1, MTARC1, MTHFD2L, MTHFR, MTM1, MTMR4, MTUS1, MUC1, MUC19, MUC5AC, MX2, MXD1, MXD3, MYC, MYCBP, MYH15, MYH16, MYL9, MYLIP, MYO10, MYO15B, MYO1A, MYOCD, MYOF, MYRF, MYT1, MYT1L, MZT1, NAB2, NACA, NACC1, NAGA, NALF1, NAP1L3, NAP1L5, NAT16, NATD1, NBPF10, NBPF8, NCAPD2, NCAPH, NCBP1, NCBP2AS2, NCF2, NCOA6, NDC80, NDRG1, NDUFAF4, NECAB3, NECTIN4, NEDD4, NEGR1, NEIL3, NEK2, NEK5, NETO2, NEURL1B, NEUROD2, NFE2L3, NFIX, NFKBIA, NFRKB, NHLH2, NHLRC3, NHS, NIBAN1, NIF3L1, NINJ1, NKG7, NLRC3, NLRC5, NLRP1, NLRP10, NLRP5, NME1, NME2, NME4, NMNAT2, NNMT, NNT, NOA1, NOB1, NOG, NOLC1, NOP10, NOP16, NOS1, NOS1AP, NOS3, NOTUM, NOX1, NOX4, NPC2, NPHP1, NPHS1, NPM3, NPPA, NPR1, NPTXR, NR2F2, NR4A1, NR4A2, NRAS, NRBP2, NRGN, NRP2, NRSN2, NRXN1, NSA2, NSF, NT5DC4, NT5E, NTAN1, NTF4, NTN3, NUDCD2, NUDT12, NUDT15, NUDT16, NUDT16L1, NUDT3, NUF2, NUMB, NUP214, NUP37, NUPR1, NXNL2, NXPH3, NXT2, NYAP1, OAS2, OASL, OBSL1, ODF2, OGN, OIP5, OLFML1, OLFML2B, OMP, ONECUT2, OPTN, OR2A1, OR2L3, OR51B4, OR51B5, OR52D1, ORC2, OSCAR, OTP, OVGP1, OXTR, P2RX1, PA2G4, PABPC1, PABPC1L, PADI1, PADI3, PAGE1, PAGE5, PAIP1, PAK1, PALLD, PALM, PALMD, PANX1, PAPPA2, PAQR9, PARD3B, PARP1, PARP14, PARP16, PARP9, PARPBP, PBK, PCARE, PCBD1, PCBP4, PCDH1, PCDH17, PCDHB16, PCDHB2, PCDHGB3, PCMT1, PCOLCE, PCOLCE2, PCSK9, PDCD1LG2, PDCD2L, PDE10A, PDE1C, PDE3A, PDE4C, PDE6B, PDE6G, PDE7B, PDIA4, PDIK1L, PDK4, PDLIM7, PDSS1, PDZD2, PDZD4, PEAK1, PEBP1, PEDS1, PELI1, PEX12, PFAS, PFKM, PFN2, PFN4, PGAP6, PGF, PGM2, PHB2, PHEX, PHF11, PHLDB1, PHYHIPL, PI3, PIDD1, PIERCE1, PIF1, PIGQ, PIGW, PIK3AP1, PIMREG, PINLYP, PIP4K2A, PIR, PITPNB, PITPNC1, PITPNM3, PITX3, PIWIL2, PIWIL4, PKDCC, PKP2, PLA1A, PLA2G12A, PLA2G4A, PLA2G4E, PLAAT4, PLAT, PLAUR, PLCB4, PLCD3, PLCG2, PLCL1, PLD4, PLD6, PLEKHA1, PLEKHA3, PLEKHA4, PLEKHA8, PLEKHB1, PLEKHF1, PLEKHH2, PLIN1, PLK1, PLK3, PLK4, PLPPR3, PLSCR4, PLXNA3, PLXNA4, PLXNB3, PM20D2, PMCH, PMP22, PMVK, PNO1, PNPLA4, PNRC2, PODXL2, POF1B, POLD2, POLE3, POLR1D, POLR2M, POLR3K, POM121, POM121C, POU3F2, PPARD, PPARG, PPARGC1B, PPFIA4, PPIB, PPIH, PPM1B, PPM1D, PPM1E, PPM1N, PPP1CC, PPP1R11, PPP1R3F, PPP2R1B, PPP2R2B, PPP2R5B, PPY, PRAME, PRDM1, PRELID1, PREPL, PRICKLE2, PRKAA2, PRKACA, PRKAG2, PRKAR2A, PRMT1, PRPF38A, PRPH, PRR11, PRR16, PRR5, PRRT2, PRSS48, PSMB9, PSMD11, PSMD3, PSMD7, PSMG4, PSORS1C1, PSORS1C2, PSRC1, PSTPIP2, PTGES3L, PTGR3, PTH1R, PTHLH, PTMA, PTPN14, PTPN21, PTTG1, PUS7L, PYCR1, QKI, RAB11FIP2, RAB15, RAB17, RAB30, RAB36, RAB37, RAB40B, RAB5C, RAB7B, RAB8A, RAB8B, RAB9A, RABGAP1, RACK1, RAD51AP1, RAET1G, RANBP17, RAP1A, RAP1B, RAPSN, RARG, RASGRF1, RASGRF2, RASGRP1, RASGRP3, RASSF2, RASSF4, RASSF8, RBM38, RBPMS2, RCC1, RCSD1, RDH8, REEP4, REN, RENBP, RETSAT, RGL1, RGL3, RGMA, RGS11, RGS3, RGS5, RGS7, RHBDF1, RHBDL2, RHBDL3, RHEBL1, RHOA, RHOF, RHOV, RIBC1, RIGI, RILPL2, RIMKLB, RIMS1, RIMS3, RINT1, RMND5A, RNASE7, RNASEH1, RNF167, RNF181, RNF19B, RNF224, RNF26, RNF4, RNF44, RNF6, ROBO4, RORC, RPIA, RPL13A, RPL18, RPL22, RPL22L1, RPL26, RPL26L1, RPL29, RPL31, RPL32, RPL35, RPL35A, RPL37A, RPL39L, RPL41, RPL5, RPL8, RPLP0, RPRD1A, RPRM, RPS14, RPS16, RPS18, RPS2, RPS21, RPS29, RPS3, RPS4X, RPS6, RPS6KA5, RRAD, RRAGD, RRBP1, RRP8, RSAD2, RTBDN, RTKN2, RTL9, RTN2, RTN4IP1, RUBCNL, RUFY1, RUMY1, RUMY2, RUMY3, RUMY4, RUNX1, RWDD4, RYBP, RYK, RYR1, RYR2, S100A1, S100A2, S100A9, SAAL1, SACK1D, SACS, SAMD15, SAMD9, SAMD9L, SAMSN1, SAPCD2, SARNP, SART3, SAT1, SBK1, SBK3, SCG2, SCG5, SCML2, SCN2A, SCN9A, SCYL1, SDHAF3, SDHD, SDR16C5, SEBOX, SEC23A, SECTM1, SELENBP1, SELENOM, SELENOT, SEMA3F, SEMA5A, SEMA6B, SEPTIN7, SERPINA1, SERPINE3, SERTAD1, SERTM1, SET, SF3B5, SFMBT2, SFN, SFPQ, SFXN1, SFXN4, SGO1, SGPP1, SH2D3A, SH2D3C, SH2D7, SH3BP2, SH3BP4, SH3BP5, SH3PXD2B, SH3RF1, SH3TC1, SH3YL1, SHC4, SHFL, SHISA8, SHISA9, SHOX2, SHQ1, SIDT2, SIGIRR, SIK2, SIPA1L2, SIRT2, SIX1, SKA1, SKA3, SKIDA1, SKP2, SLC11A2, SLC13A2, SLC16A2, SLC16A6, SLC16A9, SLC18B1, SLC1A3, SLC1A4, SLC22A13, SLC22A3, SLC22A31, SLC25A16, SLC25A33, SLC25A39, SLC25A43, SLC26A1, SLC26A11, SLC27A2, SLC29A2, SLC29A4, SLC2A12, SLC2A3, SLC2A6, SLC30A3, SLC31A2, SLC33A1, SLC35F2, SLC35F3, SLC35G1, SLC35G2, SLC38A3, SLC3A1, SLC41A2, SLC4A3, SLC4A5, SLC5A11, SLC6A12, SLC6A6, SLC7A2, SLC7A5, SLC8A2, SLC9A3, SLC9A8, SLFN5, SLITRK6, SLU7, SMAD7, SMARCA1, SMC4, SMG6, SMG8, SMIM10, SMIM14, SMIM32, SMIM8, SNAP25, SNCA, SNRPB, SNRPD1, SNRPD3, SNRPF, SNTB1, SNURF, SNX22, SNX3, SNX7, SOCS2, SORBS3, SORCS1, SORL1, SOWAHC, SOX18, SP140, SPAG5, SPC24, SPC25, SPEF1, SPEG, SPINK1, SPIRE1, SPMAP2, SPMIP9, SPNS2, SPNS3, SPOCD1, SPP1, SPPL2A, SPRR2D, SPTBN1, SPTSSA, SPTY2D1, SQOR, SRBD1, SRCIN1, SRGN, SRP19, SRP72, SRPX, SSB, ST14, ST6GALNAC5, ST8SIA1, STAC, STAMBPL1, STARD10, STARD4, STARD8, STAT2, STC2, STEAP4, STKLD1, STOX2, STPG3, STRADA, STX11, STYX, SUN2, SUSD2, SUSD5, SUSD6, SUV39H1, SUV39H2, SV2B, SVEP1, SWT1, SYCE2, SYNE2, SYNGR1, SYNJ1, SYNPO2, SYT11, SYT12, SYT16, SYT17, SYT7, SYTL1, SYTL4, TACC3, TACSTD2, TAF10, TAF12, TAF1B, TAF3, TAF5, TAF9, TAFA3, TAGLN, TAP1, TBC1D4, TBC1D9, TBL1X, TBPL1, TBX2, TBX20, TBX4, TCEA2, TCEA3, TCEANC, TCERG1, TCF19, TCF7L1, TCIM, TCIRG1, TCN2, TCOF1, TCP11L2, TDRD7, TEAD1, TENM2, TENT5B, TEP1, TESMIN, TEX36, TEX9, TFAP2A, TFAP2E, TFAP4, TFR2, TFRC, TGFB1I1, TGFBR2, TGM2, TGM4, THAP12, THAP4, THBS3, THEM4, THEM6, THPO, THUMPD2, TICRR, TIGAR, TIMCC, TIMM13, TIMP3, TINCR, TIPE1, TLE5, TLN1, TM4SF1, TMA7, TMC8, TMCC1, TMEM121, TMEM123, TMEM151A, TMEM179B, TMEM198, TMEM217, TMEM229B, TMEM234, TMEM25, TMEM253, TMEM267, TMEM269, TMEM270, TMEM35A, TMEM40, TMEM59L, TMEM61, TMEM71, TMEM80, TMEM91, TMOD2, TMPO, TMPPE, TMTC2, TNFAIP2, TNFAIP3, TNFAIP6, TNFRSF11A, TNFRSF14, TNFRSF21, TNFRSF9, TNFSF13B, TNFSF15, TNNC1, TNNC2, TNNT1, TNRC6C, TNS2, TNS4, TOMM20L, TOMM34, TOMM40, TOMM7, TOP1, TOP2A, TP53I11, TP73, TPD52, TPPP, TPSG1, TPX2, TRAF1, TRAF3IP3, TRAFD1, TRAIP, TRANK1, TRAPPC3L, TREH, TREML2, TRIM2, TRIM24, TRIM26, TRIM3, TRIM46, TRIM59, TRIM63, TRIML2, TRIP13, TRMT112, TRMT6, TRNP1, TROAP, TRPC1, TRPC7, TRPM2, TSC22D2, TSEN2, TSGA10IP, TSHZ2, TSPAN10, TSSK6, TTC21A, TTC39A, TTF2, TTK, TTLL12, TTLL3, TTLL6, TTLL7, TTYH1, TTYH2, TUBA1B, TUBA1C, TUBB, TULP3, TUSC1, TXNDC16, TXNDC5, TXNL1, TXNL4A, TYMP, TYSND1, TYW3, UAP1, UBA6, UBA7, UBALD2, UBE2C, UBE2D2, UBE2E2, UBE2E3, UBE2J1, UBE2Q1, UBE2S, UBE4A, UBFD1, UBOX5, UBXN2B, UCK2, UCP3, UGGT1, UGT2B7, ULK1, ULK2, UNC13A, UNC5D, UNKL, UQCC4, UQCC5, UQCR10, USE1, USH1C, USP12, USP18, USP3, USP33, USP49, UTP25, UVRAG, VANGL1, VBP1, VCL, VCP, VEGFD, VGF, VGLL3, VIP, VKORC1L1, VPS18, VPS50, VSTM1, VTI1B, WASF2, WBP1L, WDR3, WDR38, WDR45, WDR47, WDR81, WDTC1, WNT11, WNT5A, WNT5B, WRNIP1, WSB2, XAF1, XBP1, XK, XKRX, XRCC2, XRCC4, XTBD1, XXYLT1, YBX3, YDJC, YIPF3, YOD1, YPEL3, YY2, ZACN, ZBED2, ZBP1, ZBTB12, ZBTB20, ZBTB38, ZBTB42, ZBTB43, ZBTB7A, ZC3H10, ZC3H12B, ZC3HAV1, ZCCHC2, ZCCHC3, ZDBF2, ZDHHC14, ZDHHC7, ZER1, ZFAND4, ZFAND5, ZFAT, ZFP69B, ZFPM1, ZFYVE1, ZIC5, ZKSCAN2, ZMYM6, ZMYND10, ZNF132, ZNF133, ZNF138, ZNF174, ZNF214, ZNF254, ZNF273, ZNF28, ZNF324, ZNF324B, ZNF362, ZNF396, ZNF432, ZNF460, ZNF490, ZNF497, ZNF511, ZNF596, ZNF641, ZNF695, ZNF714, ZNF721, ZNF771, ZNF79, ZNF821, ZNF83, ZNF846, ZSCAN26, ZSWIM3, ZSWIM8
